Source: Rummagene, which extracts columns of genes from supplementary tables. Genes are given as human symbols even where the study used another organism, and not in the table's order.

Genes (8): ACAT2, ACTB, CD36, CYP11A1, CYP19A1, DGAT2, HMGCR, SCARB1
Column: 40104_2021_Article_660.nxml--Gene_name
Caption: (Accurate Biotechnology (Human) Co., Ltd., Changsha, China). The total RNA concentration was measured by DS-**1**  Primer sequences used in this study (Sus scrofa)CD36SCARB1DGAT2HMGCRACAT2CYP19A1CYP19A3CYP11A1StARACTB

Paper: PMC8822748
